Gene lists read by software from the paper's tables and supplementary files (Rummagene). Names were converted to human gene symbols, whatever the organism studied; row order is not kept.

Genes (521): SLC4A4, SAMD9L, SMARCD3, ASRGL1, PRICKLE2, PRSS3, CNR1, DHRS7, UCP2, MMP12, OPN3, RASGRP3, VGLL3, CFB, LCN2, SERPINF1, FGFR3, ARL14, CYCS, SLC44A4, FBN2, NICOL1, OLFML2A, SCGB1A1, NGFR, GBP1, MYBPC1, KDELR3, CIAO2A, SHROOM3, ST6GAL1, TENT5C, PFKFB3, IFNLR1, CABYR, COL4A5, LAMB1, SEL1L3, SLC20A2, TACSTD2, NRG1, NTF3, MUC5AC, KRT5, PLPP6, SCGB3A1, SLC1A3, SOD2, KIAA1210, MXRA5, NUCB2, CDC25B, IRF6, FAM171B, ITPRIP, C5orf46, LHFPL2, TOX3, PI3, DNAJC12, HMGCS2, USP36, EIF4A1, PSCA, NUAK1, B3GNT7, CARHSP1, CBS, PCDH7, ACSL4, HNF4G, SLC5A1, PGR, SEC11C, TMT1A, HSPA2, DOCK11, GULP1, CLDN1, ARC, CSRP1, PCF11, STEAP1, CAPNS2, PCP4L1, CYP1B1, MACROD2, C6orf141, DSE, GJA1, GCNT2, WEE1, CAPN8, PXDN, DUSP7, KCNN2, SRSF7, IL1A, EIF5, MB, CD44, ATP6V0A4, SPARCL1, CYBC1, RNASET2, NR4A3, ERP27, PRICKLE1, PER3, TMEFF2, PTK2B, FAS, ST8SIA1, TMSB15A, MYL9, CSTA, CEBPD, SERPINA3, KRTAP3-1, FAM184A, CLGN, FAT2, RNF152, PTPRZ1, EGR2, ATP1A4, ZNF750, SHISA2, HCAR3, SULF1, MUC1, PTN, EGR3, RPS6KA2, RAB27B, ISL1, HIVEP1, HS6ST2, LTF, TMPRSS11E, SPP1, CXCL5, CHST9, RNASE7, IDH2, NFATC2, POU2AF1, STK17A, SFTPA2, COL7A1, TMEM217, FAM110C, DAPL1, GLT8D2, MGP, FOXC2, CAPN6, TIAM1, CCNE2, ATP2C2, PALLD, SLC30A4, BCAR3, CD200, MGARP, CXCL14, ST3GAL5, ARHGAP25, CAV1, CD38, CDC42EP3, PRR16, ITGA6, KDM6B, ASPHD2, KCNJ2, IVNS1ABP, PCSK5, ACOX2, SNX10, CYRIA, MLF1, AUH, AFF3, IFRD1, PLXDC2, IL32, CYP1A1, PIGK, SACK1C, LAMP3, MT1F, SPINK1, SPARC, CLDN10, CCL28, ALDH1A1, DUSP2, TSPAN1, LONRF3, PROM1, CREB3L2, CALD1, TYRP1, HAS2, IFFO2, GPR160, DENND4A, FAM3D, SLC16A10, NHLH2, ACKR3, WIPI1, DEFB1, TMEM132A, PLA2G2A, BACE2, PLEKHH2, SLC45A3, GPM6B, CREB5, ASPA, OR51E2, PDE8B, STEAP2, CXXC5, COL21A1, BACH2, TYMP, HOXD10, SDR16C5, ATXN1, PLS1, BEND4, FBLN1, LAMA2, STK26, MUC3B, RTN1, PTTG1, MSRB1, PTPRG, PPARGC1A, DEPDC7, SPNS2, TNFRSF11B, MS4A7, TIMP3, PKP1, JAG1, PCDH8, TAGLN, SYT7, PPP1R9A, STEAP4, GNAS, HLA-DPA1, DKK3, MCC, RAPGEF4, EFEMP1, ENPP5, RASEF, KLK2, PDE4C, IL18, THBS1, TNFAIP2, PEG10, GLIPR1, NNMT, SCNN1G, C3, LPCAT1, SQOR, FOLH1, CWH43, C1S, GNG4, ZDHHC11, CYP3A7, PER2, RASGEF1A, ANPEP, TRPM4, COL4A6, SPOCK1, PDZK1IP1, GLIPR2, NAT1, COLEC12, ADAMTSL3, SLC38A11, HSPA4L, LRP4, PIGR, RAB7B, MT1M, ITGA9, SLCO2A1, CPNE4, ATP2A3, CD83, KIF23, SLC6A14, FCGBP, TARP, PWWP3B, NFATC1, MACC1, SYTL2, G6PD, PLCXD1, SCIN, TST, ICA1, BMPR1B, SFRP4, DSG3, SPIDR, DPP4, PPP1R12B, SPDEF, ADGRG2, UBE2E2, SDK2, MYLIP, CYP4B1, SH3RF2, ITPR1, COL4A1, TCF4, SOX7, NRIP3, MME, TMEM125, CLDN3, KRT13, SERPINA1, AGR2, ERBB3, KMO, ALOX15B, HSPB8, INTS6, FOSB, JUN, HBEGF, ENPP4, ABCA1, TFPI2, SYNPO2, GANC, PGAP6, SLC34A2, GALNT12, CATSPERG, FGF13, GUCY1A1, VNN2, TOR1AIP1, NOTCH4, PGM5, TRPM8, TMC5, BARD1, ARL4D, CYLD, DTNA, MAMLD1, EPPK1, TNC, TRPC1, PCSK6, CAVIN2, TMEM40, LYLDT1, RDH11, KRTAP4-12, ZEB1, PDLIM5, HPS3, DNAJA4, PDIA5, SRD5A3, TRAF3IP3, DST, PLAAT3, GPNMB, FHL1, SACK1D, IGFBP2, MYLK, RPS27L, ATP6V0D2, MSRB3, ADGRF4, KRT16, PTPRE, SNAP25, CRISP3, CYP4X1, E2F7, TPM2, NPY, SLC26A4, CNN1, HEG1, BMP6, SPON1, TRIB2, KRTAP3-3, DIRAS3, GALNT10, CCR7, NPPC, RARRES1, DSC3, SGSM1, HAS3, CYP26B1, EMB, CAMK2N1, FERMT2, CFTR, MEIS1, SCG2, BNC1, BLNK, ANKDD1A, NIPAL4, KAT2B, SEMA6D, FOXC1, LUZP1, PDE10A, KDM1A, RBMS3, MMP3, UPK1A, SNCA, PHLDA1, POTEM, CATSPERB, ELAPOR1, DLC1, GOLM1, LYZ, CTSV, CACHD1, PNKD, HOPX, SERPINE1, TLR1, SFMBT2, SNAI2, BCO2, INTU, NEDD4L, GMDS, CP, MAFB, MYCL, POSTN, ACTA2, SCARA3, CFAP96, C9orf152, CHL1, AOX1, FILIP1L, CHDH, LMCD1, PPM1H, MTMR1, SLC28A3, ZNF711, EIF4E, GEM, FRAS1, ENTPD5, PHLDB2, TTC39A, TMEM45A, TEX14, ACP3, SCPEP1, BTG1, SLC44A3, RETREG1, CPM, NSF, RGS12, TNS1, ESR1, SORD, DEPP1, BPIFB1, DENND2C, KIF5C, DLG3, CD74, MISP, PPP1R3C, TGFBI, GSTA1, TSC22D2, ANGPT1, WNK4, AGTRAP, ATP6V1C2, SLC51A, VNN1, THBD, USP31, HLA-DRA, PPP2R2C, CNTNAP3, JKAMP, KLHDC7B, ITM2A
Column: pone.0163232.s003.xlsx-Sheet1-S1_Table_Top_60_Enriched_Genes_from_853_Gene_Set_TIC_and_FC_Versus_LC_and_BC
Caption: and LC. The list of the top 60 significantly enriched genes is shown in **S1 Table**  Top 60 enriched genes from 853 gene set TIC and FC versus LC and BC.This table indicates the highest fold differences in gene expression identified in the Affymetrix microarray analysis of fractionated prostate epithelial cells (TIC and FC versus BC and LC). ANOVA analysis and t-test were used in order to identify 853 significantly differentially expressed genes with (P<0.05). Keratin 13 (KRT13) is included in the top 60 with 4.06-fold increased expression (p<0001).(XLSX)  Click here for additional data file

Paper: PMC5053503
